Gene lists read by software from the paper's tables and supplementary files (Rummagene). Names were converted to human gene symbols, whatever the organism studied; row order is not kept.

Genes (8): ESPN GJB6 LOXHD1 MYO15A OTOF PDZD7 RDX SLC26A5
Column: fgene-09-00681.nxml--Locus
Caption: mutation or a variant predicted as highly damaging in an autosomal recessive gene (Table **3**)  List of likely damaging alleles identified by TRS in recessive genesDFNB3DFNB1BDFNB77DFNB9DFNB12DFNB24DFNB57DFNB36DFNB35DFNB61

Genes (10): CDH23 ESPN ESRRB GJB6 LOXHD1 MYO15A OTOF PDZD7 RDX SLC26A5
Column: fgene-09-00681.nxml--Gene

Paper: PMC6309105
